Paper: PMC3531244
Gene lists read by software from the paper's tables and supplementary files (Rummagene). Names were converted to human gene symbols, whatever the organism studied; row order is not kept.

Column: v1.xml-Table_4-Kinase
Genes (11): AKT1 DMPK JAK2 LIMK1 PAK1 ROCK1 ROCK2 RPS6KA1 SGK1 TBK1 TNK2
